Paper: PMC12992610
Source: Rummagene, which extracts columns of genes from supplementary tables. Genes are given as human symbols even where the study used another organism, and not in the table's order.

Column: 41467_2026_70437_MOESM7_ESM.xlsx-Intersection_with_other_studies-Gene_names
Genes (1623): AP2A1 AIMP1 MME FASTKD4 SERPINH1 TAP1 COG1 GYS1 UGP2 NDUFB5 CDH1 CNIH4 SEC61B LALBA TMED10 PNN YBEY SPART CNP FLNA SLC25A19 MYL4 TIMM50 ORMDL3 TMED9 SAMHD1 PCM1 GULP1 ZWILCH EARS2 TRIM32 SERBP1 ATP13A3 ACADS PTDSS1 MRPL19 PGAM1 ATP5PF GAR1 CDC42BPB UBE3A CCDC85C NPEPPS PRPF39 CDC42SE1 TELO2 TMCO1 LAMTOR1 MCM7 CUL1 GMPPA SNRPF ACP1 NDUFB11 SPTAN1 EBP NDUFAB1 THEM6 ZC3H18 ATP5F1A RTKN SKP1 LMAN2 SLC16A3 CLCN5 C19orf25 CDC42BPG LTN1 ORAI1 LRP2 STK17B LSM4 DAB2 SDF4 TRAPPC5 MAVS UQCRC2 AP5Z1 CDS2 DLD TUBA1A CISD1 SEMA7A TMED1 TRAPPC2L COPZ1 VAMP7 RABL3 HELLS SLC9A1 SLC20A1 RRP7A MAGT1 LNPEP COMT SMC1A NPM1 RPS15 GYG2 TUBB6 TGM3 MEN1 NDUFA9 CPZ CASP3 APOOL USP6NL MRPL2 OSBPL3 DNAJB14 OLFML3 FMNL2 SEL1L SLC12A9 SLC39A7 NEK7 GOLT1B MYO5B GCN1 PIGS RRP1 CTSL TAF6L NELFB FXYD3 SCAMP3 SGK3 USP15 EI24 ABCF1 SEC61A1 TMEM70 TRIM27 DNAJB2 WRNIP1 MSH6 ATP5F1D RAD51 ARL5B FBLL1 NUP54 CHCHD3 NUBP1 IMPDH2 NUP43 FRYL ACSL3 ANAPC7 XRCC3 ALOX5 SLC7A8 STARD3 OCLN RDH10 NUP205 FASTKD5 ASMTL GXYLT1 TRAM1 CAPN6 CAND1 GID8 ATP6V1H NUS1 DCP1A CAPZA1 NEK6 IDH1 NCAPH PPM1B RBM28 NEU1 MRPL43 PSMD9 GNE PIK3C2A DDX18 UQCC3 GPATCH1 GMPPB PGK1 MRPL22 LARP1B COQ5 LPCAT4 RFLNB AP2B1 BRI3BP HSPD1 ARF4 MTHFD1 SLC7A4 RFC5 SPCS3 CORO1B GPR32 B4GALT7 A4GALT DEK STS SEC22B TUBGCP3 TES MYH14 CIAO1 PELO TRNAU1AP SLC31A1 PPP2R5C PARP1 PAFAH1B3 HSBP1 GFPT1 CLPTM1 ASS1 MMP2 CHD6 CTSC EIF4A3 SEC61G ICMT DSTYK ATP5MG ZW10 ARPC1B SEC22A NRBP1 PABPN1 HMOX2 DPM1 IDH2 TMEM11 VTA1 SKIC8 ACTR3 RARS2 FAT2 SLC25A6 RPL15 SNRPA1 SLC30A7 ACAA1 PRPF6 MIMS1 RPL10A TUBGCP4 XPO5 SLC1A5 GREB1L DIAPH1 UNC45A TWF1 SAMM50 HM13 RPS16 RPL29 RFC4 MRPL47 CFL2 GTF3C4 KRTCAP2 SRP72 ESYT1 RPL37A TBC1D31 UQCRC1 MRPS16 NDUFB9 SLC39A14 CEP95 ATP6V0D2 METTL15 TENM3 GTPBP4 CTBP1 SLC10A7 SORT1 CRELD1 GSN YTHDF2 TBC1D7 WDR1 SLC25A3 TMEM126A TUBB4B LGALS3BP LPCAT1 HTT SLC29A2 MSTO1 LARGE2 GNA11 CPSF4 MAGEA6 LENG8 CTSB OXA1L MRPL57 PDHX FSCN1 SLC25A25 SLC27A6 SLC38A2 RCE1 SLC25A5 BCAM BRAT1 MYL12A SAE1 EIF2B3 MCUB ORC5 POLD3 GRHL1 TMEM214 ACIN1 CAPRIN1 SSR1 RPL18A RPL3 SMARCA2 PAQR3 KRR1 RPTOR NDUFS8 FASTKD2 GNAI1 HDHD5 S100A11 EXOC4 SRP68 NDUFAF4 RIC8A MPRIP SNRNP200 ATP7B SNRNP70 TRADD LMBRD2 TMEM38B ATP6V1E1 MAT2A CTNNB1 NISCH UBA1 GAK ERH PPP6C SYPL1 PGPEP1 ELAC2 RAB18 RNPS1 COXFA4 ACTR1B ATP5F1C RMND1 SNRPE ALG1 BLMH SCO2 DNAJC13 GTF3C3 SLC25A46 VGLL1 RETREG2 ENG MCM3AP PA2G4 TMEM41B TUFM RHOT2 S100A10 CCDC47 ERLIN2 NIFK TMPPE EWSR1 APEH COX6A1 SLC25A40 CCDC102A NOM1 DMAC2 TM7SF2 COMMD2 GNG12 TIPRL MRPL58 GAS2L3 MRPS2 ADAM15 CIAO2B HSD17B7 BSG SLC2A1 OSTC CPVL CLN3 PCDHB2 PSEN1 ALDH1B1 RPL35A MLF2 GNPAT PSMD10 FLVCR1 VDAC3 WLS LMNB1 COPG2 RPS4Y1 PGM3 ECHDC1 DNAJC9 EXTL2 UQCR11 CDC42 RPS13 UBE2Q1 MSH2 DHCR7 PRKAG1 RNGTT COX20 APOE CNBP CLINT1 DDB1 FUT8 MICOS13 MPDU1 VMP1 MRPL23 AFG2A SLC22A5 MTFP1 ELP1 AAR2 AFG3L2 FTSJ1 MRPL45 RIF1 DNA2 CALCOCO2 RPL5 NIPSNAP2 TMEM184B GUSB FBXO46 LPCAT2 RAE1 NSA2 BMP2K ITGB4 DECR1 PLXNA2 C17orf75 OFD1 POLRMT SAR1A CORO2A SGPL1 NCAPG PRMT3 PDS5B NDUFA10 MRPS25 CETN3 GOT2 MT-CO3 LYPLA2 MYH11 NAV1 ASPH FAM3A RPL6 NOP16 FDPS DCAF8 CEP131 DYNLRB1 MT-ND5 BRI3 PPP2R1B MAN1A2 SCFD1 PARD6B B3GNT2 PIGG AP1B1 CUL4A COG3 METTL13 CCNY GALNS MYO9B ZNF207 ATP1B1 NUP98 HSPBP1 ABCB7 PPP4R3A LGMN COPS5 GUF1 SPECC1L SMPD4 MAN2C1 CTU2 HIGD1A MRPL48 TOMM20 EIF2B2 DLST SLC2A3 NR2F6 EIF2B5 PHGDH DHX30 AURKA MCU PUF60 ABCD3 VKORC1L1 COG4 HYCC1 ERAP1 DHX35 DHRS1 YIF1B FOLR1 DDOST GYG1 ACTN1 MPV17 ALG6 ATP6V1F TFB2M LAMTOR2 OTULIN AKR1B1 FARSA RAC1 GAS2L2 DNAJC19 SUPT16H CPT1A MOCS3 RBFOX2 TNPO2 MDH2 YARS1 TMED5 GON7 TKT BCKDHA RRAS2 FBXW5 CS JMY PFAS EXOC6B DNAJA3 ATP6AP2 AHNAK PANX1 TRMT6 NLE1 HS2ST1 LAMB1 ERGIC2 CHTF18 STK26 GOLGA5 HEATR1 FKBP8 RFC1 NCAPD2 SRP9 TBCD TPM4 TIMM17B ATXN10 SNRPB2 LYN RPN2 EMC1 SRC UBE2G2 SLC39A11 GPAT4 SPNS1 MIB1 MIGA1 EZR GOLPH3 GATD1 FDFT1 TMEM165 TUBA4A ABCB6 YIF1A TNPO3 STARD3NL MPV17L2 RPL18 NLRP7 PDP2 USP7 TMEM127 ODF2 PIP4P1 ADCK1 RNPEP MPZL1 PLEC ALDH3A2 EPS8L2 PISD SHCBP1 STON2 PTDSS2 SYNJ2BP CAV1 MAP3K4 ERMP1 BASP1 UPK2 APMAP UMPS LPCAT3 CNOT1 NINJ1 ZCCHC10 TUBA1B EPCAM SPG11 LGALS3 MT-CO2 ARGLU1 RBBP6 HAUS1 SLC46A1 RPE SURF4 PYGL NPTN GLG1 PFN1 NR6A1 SLC11A2 AAAS RPLP1 UQCRH DDX27 FIP1L1 SLC25A12 POLR1C RPS4X ANTKMT EPPK1 CFL1 THADA PLEKHG3 DHCR24 DOLK RPL12 FGG ELAVL1 GGH CHID1 SLC25A4 NOCT STAU1 TRIO PTGES ELOVL5 AP2A2 MMP15 ARFGEF1 MYADM DNMT3L CNOT8 RBM3 NOL6 ADPGK FIS1 CAPZB PFKM ANKFY1 XPNPEP3 EHD4 SLC49A4 ACY1 YME1L1 HACD3 NF1 VRK2 MYBBP1A PLOD2 AUP1 AP3S1 MAL2 FLII ITPA LMF1 SRPRB SSR4 MMP14 EMD GCAT STK11IP PRPF31 RPL9 DNMT1 SLC25A15 GMPS NUP160 GOSR1 ARMCX3 MTX1 NDUFV2 NUDT21 TIMMDC1 FGD6 TMED2 PAK1 PTOV1 ENTPD4 TSC1 COMMD4 HSPG2 SOX13 HACL2 SCO1 LYPLAL1 APRT TPM3 KLC4 NUP133 MRPL12 DNAJB6 CSTB FCHO2 PRSS8 FAF2 POLD1 LAMC1 NCLN TMX1 TM9SF1 MLH1 DRC8 FKBP9 CANX PGM2 SF3B6 NDUFV1 FIRRM SLC33A1 FLOT1 RHOC EIF2B4 SYNE1 SLC25A1 ZNFX1 RUNX1 TMX2 ALG5 RPS2 PSME3 NUP88 AGK MYO6 TOMM22 DBN1 ILF3 RP2 HK1 DNAJB12 WASHC4 PEX3 HSD17B1 ERGIC1 UPF1 TM9SF4 FXR1 PLS3 TMEM41A ETFB NEXN HK2 WFS1 PDS5A ZMPSTE24 TMEM126B MAP4K4 FADS2 METAP2 TSLIG3A SRPRA PPP6R1 SET HOOK2 UQCRFS1 IMPA2 SLC5A3 RDH14 PAK6 CPSF2 RAPH1 CAPN1 NAT1 SCD FAR1 ELOVL1 PLK1 LYAR VKORC1 RAB5C CLIC3 SPTBN1 GLB1 MRPS6 NDUFA6 CDIPT CDKAL1 PRKCI DAD1 GALNT6 COX6B1 RALA MTOR PSMD8 RAB38 SSR3 RPA3 SMIM20 TRIM28 UBE2N ABHD12 YBX1 SRSF10 ABCC1 EPS15 TMEM9 SKIC2 PSMD5 STIP1 AP3D1 ATAD1 LRRFIP2 MOGS RPS6KA4 GPS1 RANBP1 DNAJA1 SLC27A4 SUCLG2 GCDH TUBGCP2 PIGK ARL6IP1 PUM3 NDUFB10 AIFM1 NDUFA5 B2M PSMB10 SOAT1 TFRC TMEM161B STX18 SACM1L STOM NDUFAF7 EXOC2 GEMIN4 TFAM MRPL16 PHKB GNB4 GNL3 IDH3G INTS2 DNAJC16 GNAI3 TMX3 SRR SLC37A4 SLC39A9 MFN1 TMEM106B PRPSAP1 CHMP5 PCYOX1 SUCLA2 MRPS14 MRPL50 NDUFS5 GPR180 CCT5 SLC25A16 KIF22 VAPB SIRAL2 THTPA ACOT8 HS1BP3 NCAPD3 SERPINB12 ROMO1 ACTN4 SF3A2 PICALM KPRP CALCOCO1 MRPS30 SLC1A3 ORMDL1 C6orf120 YIPF3 UFL1 IMPA1 MDH1 FARSB AP2S1 CYRIA AMDHD2 PSMB3 LARP1 SLC25A13 DNM2 ALG2 ATP1B3 TBC1D15 RCN2 PPP3CA PCID2 SLC38A9 ZNF281 MSMO1 SNRNP40 PLBD1 KPNA2 ATP2A2 DYNC1LI1 TRABD PIAS3 CLTA DECR2 CDC45 ACOT7 PANK4 FADS1 EDEM3 ARAF NSUN5 ORMDL2 GALNT7 CLEC2D ANKRD13A GET1 RDH13 TLN1 PFKL D2HGDH TCP1 NCSTN ACSL1 CLTCL1 MMP19 RINT1 RIOK3 PON2 NDUFA11 RPS28 CEPT1 CNOT3 PLD2 HLA-E FBXL12 NECTIN2 PARL SLC6A19 ACO2 VPS51 NT5C3A ERGIC3 TRIP13 RPL31 CNNM4 DAZAP1 ACTR1A TIMM44 TRAM2 PRKRA RAI14 NAGK UGDH LMO7 VAV2 CLTB SLC25A26 IPO11 QPCTL UNC93B1 USP5 IMMT TIMM17A SLC7A7 CAPZA2 PTPN14 SRP14 PPT1 DERA CEP63 SELENOI MXRA8 UTP6 NUP107 RETREG3 AHCTF1 GNL3L PDXDC1 SLC5A6 SEC13 CTPS1 RPL14 EPS15L1 DYNC1LI2 PSMD1 CSF2RA FAM3C ATP5MK PTRH2 RBPMS TOR1AIP2 ALYREF ARPC4 KPNA4 MRPL53 UTP20 TAP2 FLVCR2 CTSD IDI1 QTRT2 BRIX1 ABCE1 PRPF38B UQCC2 CTDSP1 QPRT XRCC6 UBE4A POLR1A PWP1 PIBF1 HSD17B10 S100A6 RPL7A STAT2 ARMC6 ERVH48-1 DHTKD1 HNRNPUL1 C3orf38 PHB1 ITPRID2 DOP1B NDUFS3 ESYT2 DCP2 COL21A1 ATXN2L DNAJA2 PLD3 XIRP1 DERL1 NDUFB4 RPS8 WDR77 AP5B1 SPRYD7 TMEM97 AGPAT5 TRAP1 ABCD1 MTCH1 PTPN18 H1-10 HERC2 JAK1 RUSF1 MRPL54 MYO1C SNX6 HADHB EIF3D CD59 TNFAIP2 FANCD2 ARMC8 ACAD8 EFCAB7 GGCX KDELR2 TOMM7 MON2 XPO7 NMNAT1 ASCC3 SGPP1 ZFPL1 RPS27 DPH6 RIMOC1 XPOT NUP85 BRCC3 QSOX2 ITGA6 RTRAF MRPL1 COX7A2 HERPUD1 CYB5R1 MBOAT7 RSPRY1 IARS2 SEC11A RAB17 GNB2 PYCR2 PAK2 SUCLG1 RPS29 STOML2 TARS2 TNPO1 TTK EXT2 RBM14 SLC16A10 HPDL TMEM209 TOP2B COX16 SYNE2 COL5A1 UFSP2 COPS4 DCTN4 ATL2 HLA-G CLDN6 SYT1 CSE1L MRPL44 TGM1 COG2 DHRS7B TOP2A PIK3R4 IDH3A GBF1 MT-CO1 RPL21 HSD17B12 MLEC AHSA1 NINL EIF3I RRM2 ZDHHC21 HSPB1 STAT1 AFAP1 CAPN5 TMED7 COX5A CALD1 ARFRP1 AP3M1 IFITM3 VGLL3 MYO1E PSMB2 ANXA2 B4GALT4 CHPF CNDP2 BANF1 S100A13 RPS25 STT3B ALG8 MPST SPCS2 SH3BGRL2 ARID3A TMEM14C SUMF2 CPSF3 IL1RAP SLC29A3 ACADM GPC4 U2AF1 LIMA1 SEPHS1 PCBP2 UQCRQ ARG1 MCCC1 PARK7 EGFR ZCCHC3 ITPK1 MFN2 LAMTOR4 VDAC1 TAGLN2 SND1 STT3A OS9 MYH10 GAA CALR KDELR1 USP10 VAPA NOC2L KIF23 CLPX ACTG1 MYL6 AASS PAM16 GNAS GNAQ MCM3 TIMM13 ABCG2 GLMN ATP5ME UQCR10 COQ8B SEC16A SLC25A11 RTN3 EPN1 NUP93 ARL1 SSB UBA2 HDDC2 SRPK1 TUBB TM9SF3 MPP1 UCK2 HLA-C GSTP1 BABAM2 SLC35B2 SFXN1 SLC35E1 POC5 DAPK1 ATP5MF PEX1 NDUFA8 VAC14 SURF1 EHD1 MAGED2 KSR1 CLPTM1L RBM34 TMEM33 VPS53 PXMP2 HIP1 C5orf15 WRAP73 MYO1D ATP5PB ASL IGF2R MTCH2 COMMD3 MT-ND2 RPP30 PRORP VPS54 NPC1 RPN1 ELOVL2 POMGNT1 SPTLC3 CD2BP2 MYL12B XPO1 SLC39A10 SDF2 DICER1 PHB2 GIPC2 MED12 DEPDC1B SIN3B FLNB OXSR1 TOP1 IQGAP1 TPM2 ATP6AP1 GLT8D1 AK2 ALPL DNAJC11 ABLIM1 EEF1E1 PPM1F RPL32 KIF15 ZNF18 FTSJ3 NSDHL TUT7 CDK5RAP2 CBS TRABD2A RPS7 DHX38 SNX9 CYBA VWA1 ADAM10 PDHA1 YES1 NCAPG2 ATP5PD MCM4 SQLE NQO1 AP3B1 MED16 SAAL1 FAM184B SLC43A2 LCP1 MT-ATP6 PSMD6 IFI30 DUSP14 DMAC1 TUBAL3 FUBP3 UNC50 NAMPT SNAP23 FBN2 GRSF1 GNAI2 NDUFS2 HSDL2 GDF15 FUBP1 GHITM SEC63 SLC35F6 SPATS2L ECT2 SH3BP4 CEP78 RAB5IF UBAC2 GNAO1 PIGT TBC1D5 OAT TEFM PLEKHB2 TMPO PEDS1 ECI1 SELENOT PCMTD1 MYL9 WDR3 OPA1 KDM5B PHKG2 RPA1 GTPBP6 STX17 SLC38A7 PELP1 MRI1 DSG2 CORO1C TCERG1 TGFBR1 LLPH DNAJC25 MMS19 ATP2C1 AGPAT1 CDC5L SF3B2 COMTD1 MRPL10 SSBP1 GDI2 MAP7D1 FAU NOC4L PNPLA6 SLC7A6 POU2F1 LAD1 RFT1 LGR4 GMDS TMOD3 TIMM29 CDK1 MTFR2 SKIC3 PTPRE CDC23 EEF1D ENDOD1 NHLRC3 QKI VCL UHRF1 TTC27 PNPT1 C2CD2 ATP5PO EBNA1BP2 FHOD1 TARDBP ACADSB BZW1 PIGU RPL13A ESRP1 MRPL3 MED23 FAM120A YIPF5 RPRD2 ATP5F1B NUBPL HSD17B11 GLE1 RAD23B TECR GPX8 H3-3A CYP11A1 PCNA PSMD12 MAGEA8 FMR1 B4GALT1 FASTKD1 XRCC5 PIGO ORC3 CHMP1A VPS4A GNB1 NUTF2 DAGLB GCLM PDHB MRPL37 RPL4 DCTN2 ETF1 NOP58 COX4I1 DSTN PPP1CB CDC42SE2 G3BP1 MT-ND3 BAX L2HGDH FCSK FADS3 UBA5 TM9SF2 PI4KA STOML1 DDX3Y ZNF821 NELFCD BCL2L13 SSRP1 AGPS RAF1 RTN4 TNNT1 GORASP2 ADAM8 TMTC3 TRIP12 TNNT3 LBR CNNM3 CDSN SLC25A17 RAB2A AARS1 RPA2 NDUFA13 ZCCHC8 SMC3 GGT7 PREB SNX2 ERCC2 MT-ND1 XPO4 RER1 BCKDHB SCAMP2 PRKD2 ATP1A1 CLTC MYO1B SLC29A1 CLN6 PDK1 MGST3 ODR4 CLIC1 CDS1 NDUFS1 AP2M1 SLC25A24 ETFA ENO2 SCOC VDAC2 RPL8 NOS1AP SFXN2 PRKDC ACTBL2 MRPL4 MYH9 ERAL1 SLC7A5 BMS1 TNNT2 HPF1 DAAM1 ARPC3 ARSA MTREX ARF5 PGRMC1 LIN7C PFKP PSMA5 MAN1B1 SLC38A10 RARS1 TCF7L2 PDCD6 MRPS5 MRPL39 GAS2L1 ECPAS INTS1 SLC3A2 SLC7A1 DDX46 MYO18A HIGD2A FTH1 ADGRL2 SMARCAD1 TMEM109 NUP188 SFXN4 DERL2 PNO1 B4GAT1 CYBC1 FPGS UTP15 B4GALT5 PFDN5 MAGEA12 ABHD17B H3C15 SPCS1 EIF2B1 GADD45GIP1 COQ8A ERLIN1 TMEM263 MRPL21 SLC16A1 CHP1 TUBB3 MYL6B HACD2 CHPT1 TOMM40 IPO9 OCIAD1 CDYL
